Gene lists read by software from the paper's tables and supplementary files (Rummagene). Names were converted to human gene symbols, whatever the organism studied; row order is not kept.

Genes (1835): ZWINT, FASN, LDOC1, PABPC4, LRIG2, TMEM9B, ANKHD1-EIF4EBP3, TGFBI, MACC1, SETD3, ZNF518A, RAB1B, CERCAM, ACO2, DSG2, HMCES, EIF4G3, LRPPRC, PLOD1, HDAC11, HERC1, ATP1B1, RPL22, GAR1, HLA-A, USP11, ATP6AP1, FZD7, CCN2, NUDT9, BOLA2, KIF1B, RARS1, ZMIZ1, GALNT9, GPR156, VPS41, PRSS23, AIG1, DDX47, MTOR, MED25, TRIM27, UNC93B1, RASSF8, SLC35D2, IDE, ARPC3, GUCY1A1, GNAI3, FANCD2, WNT5A, ORC4, RHBDL2, SPECC1L, DHCR24, PSMB3, LGALS3BP, PITHD1, CAPN2, SARDH, TENT5B, ARHGAP18, SIN3B, GYG1, KRT18, NCAPD2, MYLIP, COBLL1, HUWE1, NREP, GABPB1, HIF1A, PPP2R1B, RO60, BLTP2, HAT1, FBXO21, FXR1, GFM1, ATE1, THADA, JUN, NDUFB3, TSPAN14, VPS51, CCT7, VPS39, HENMT1, KRT80, PLEKHG3, AAGAB, FANCM, IFT56, PRMT3, CHCHD6, NQO1, TUFM, DNAJC11, CIB1, BTG1, TTC27, CTSB, ELP2, EIF3K, RNPEP, FAT3, LRPAP1, OR4X2, MALL, HNRNPC, TIMM50, ERI3, DDX24, CREB3L1, GPR39, CD44, ATL3, POLR3B, MEGF6, ABCC1, LTA4H, NCOR1, TAF8, CAPNS1, PTPRF, NUP98, TXNDC16, DUSP6, CPXM1, CCND1, GART, WEE1, EPHX1, DEGS1, H2AZ1, STYXL1, NDN, MDH2, CHORDC1, SSR4, LRRC8E, CASTOR1, LARP7, NDUFC2, RTKN, MFSD1, CPNE3, AP3M2, PCYOX1, EDC4, ERC1, OSBPL10, VPS13A, TMEM59, RPF1, AP3D1, COPG1, PARD6B, KDM3B, ESRP2, EHD1, GGCX, PIAS2, NISCH, RIOK1, USP20, AEBP1, IBTK, HNRNPA2B1, PPIE, POLR2A, TCAF1, AP2S1, HSPBP1, CREBBP, ABHD8, TNPO3, GOLPH3, DAPK1, FIRRM, CEP76, SECTM1, TUT7, CDC27, COPE, EHD2, CCT2, DDX39B, GRINA, RPS11, APOBEC3D, FNDC3B, DHX29, COPS7A, PCBP2, RASAL2, ARL4C, KCNJ4, RBBP8NL, RBM34, SLIT3, SDHC, BAZ2A, SYNRG, RBM12, AK9, SLC25A4, NLRP2, FMR1, H2BC18, RPS16, KRTCAP2, CES3, ADGRG2, WDR36, VPS13C, SLC5A12, ATG5, CLIC1, GNA15, GUSB, UBE2Q1, BCCIP, EMC10, RPN1, ZDHHC18, TUBA1C, DTX3, PFKP, ATP5PB, BMS1, OVOL1, ZFTRAF1, DOT1L, SNX19, LRBA, SMAD2, TRPC1, ACTN4, TOMM22, PCDHB12, KLK8, DICER1, TKT, HERC2, STXBP2, RICTOR, KRT76, QPRT, TMSB10, NOC4L, COMMD8, ARHGEF3, BRWD1, CENPB, RREB1, NELFA, DNASE1L1, KDM3A, CCNC, TBC1D20, THOC2, SF3B1, RYR1, CAPZA1, HELZ, RNF25, NYNRIN, SENP5, HEATR5B, C4orf33, KIAA1586, ACHE, SLC39A8, CTNNB1, HDLBP, CWC22, SLC1A4, KIF2C, ARFGEF3, AP1M2, CCND2, APH1A, NFE2L3, GLS, FGFR2, ERBB3, KLF16, ELAPOR2, TRIM5, GYS1, GNB2, NT5C1B-RDH14, ABHD3, NRDC, RNF111, SOD1, DIAPH3, TAF1, RNF123, ABCB10, LONP1, URGCP, PSMA4, PPP3CA, NAV2, MACF1, MYADM, CDC50A, ADCK1, CCNB2, TIPARP, POMC, ACACA, SMC3, DDIT3, ORMDL3, RRP1B, UQCRQ, TARS1, GPD2, APAF1, BPIFB4, BNC1, CRYZL1, NUDT22, ANK3, KLHL7, HSPG2, FECH, MGMT, SCAP, EIF4A3, CALB2, SLC35H1, DHX30, TTC13, EIF2AK2, CLASP1, NUP188, XPO5, MATCAP1, FZD4, YPEL5, UBR5, PTBP1, RCBTB1, TMBIM4, KRT35, COG3, FKBP4, LARP1, ICE2, PCBP3, SMG1, MINDY4, REC8, RALGAPB, C19orf53, STAT6, BRIX1, USP9X, CELF2, NFIC, KATNIP, LYNX1, SPNS1, SMCHD1, HEBP1, STAG2, ANXA2, GPX1, CYB5R1, PUM1, PSMD6, POLA2, PMF1-BGLAP, ASPM, DDX60, EIF3A, MYO1C, EPN1, KCNMA1, RPP30, BSG, NUDC, UQCRC2, ITGA3, MROH1, CHIT1, USP47, SPG21, EIF3E, BTAF1, SF3B3, CEP44, SLC1A5, ODF2, LTN1, PPP4R3C, AP1G1, TSG101, ATP6AP2, RMND5B, ATF4, ANO8, CPT1A, SNRPA, EEF1A2, MTA2, GOLT1B, MAPK1, SEC31A, IFT38, HSPB1, UBR7, CYB5A, KRT9, ORMDL2, INTS14, RPL11, ASPHD1, WDR24, IRF6, SAMD9, SEMA5B, C1D, CYBA, EIF3B, TPM2, SAR1A, FOXC1, NR2C2, IFT172, FNBP1, VIRMA, ATP6V0B, MAP4K3, PTK2, HSP90AA1, FSCN1, ZMYND11, EIF3H, MX2, TUBB4B, TANC1, KDM1A, RAVER1, MTCH1, TSC2, IMMP2L, DDOST, SPOPL, UBP1, SYNE2, CARNMT1, TBC1D9B, MSH3, PSEN1, ATP5MK, SEC62, MSMO1, RAD54B, R3HCC1L, BRAF, SYNJ2, OBSL1, PCCB, LY6G6C, RXRB, TRRAP, MBLAC2, COPB2, MKLN1, PODN, MUC16, EP300, ZSWIM8, EXOC2, CLTCL1, SEC13, TNXB, EPM2AIP1, STK3, POLR1C, AKAP1, NLRP4, TTC8, PAK4, TPPP, LONP2, PCM1, DDB1, PPP6C, ELOVL1, HPS3, DAP3, TRIM16, CLIP4, CDK6, RPS8, FANCI, PSMD2, RACK1, HSF2, C7orf25, RFTN2, IQCB1, ARHGEF2, LRRN1, MAPKBP1, HHAT, POGZ, ACAP1, GET4, DEGS2, WLS, PIK3IP1, IPO11, CYP2A6, RIDA, MTREX, PPP2R5D, ALPK1, LAMTOR4, PTBP2, CRLS1, ITGB1, GLB1, TULP4, RRN3, TNC, ADAT1, TMED4, SND1, SCNN1A, NUP88, PDCD4, PIK3C2A, BIRC6, UBE2Z, CFB, NME1-NME2, TRIM44, AKAP7, PWP1, PPP4R1, IQGAP3, CCNE2, UNC119, GTF2A1, MRPL28, AQP3, ETFA, CDK10, TUBB1, RPL7, NDUFA1, DHX9, PLS1, BTBD2, RNF214, GOT2, PSME3, METTL9, CAVIN1, TRAPPC4, LYPLA2, ABCC5, CEP15, HSPA9, RCE1, UNC119B, EARS2, EXOSC6, HERC3, PIK3R4, SUCO, PSAT1, GLYR1, DCAF11, ABCB8, GPN1, RASGEF1B, EIF3F, PAM, OSGIN2, ELOVL5, TUT4, TMC4, FIG4, NANS, C15orf40, YWHAE, ATAD2, ACOX3, PATL1, UCHL1, SUPT6H, PWP2, SMARCA4, ATP6V1C1, SLCO1A2, PIGM, GHITM, SEC61A2, NCKAP1, PPP2R1A, TUSC3, DPP8, MMP11, HNRNPUL2, LRRC1, TMEM260, RALY, SRP9, CDK3, MAN2A2, CAPRIN1, AHR, PTBP3, TECR, MIF, ECD, NFE2L1, SDC4, SESN1, DYRK1A, CCT5, HSPD1, DHX38, IGF1R, LATS1, PKN2, OSGEP, ABRACL, CAPN6, CYFIP1, DLG5, DOCK9, ARHGAP35, ATP1A1, MAPRE1, IFIT1, JAK2, BZW2, KRT7, PDS5A, ATF6B, KIF7, CPSF1, PIGS, CPVL, PHF8, POP7, TMBIM6, KIF5C, FRAS1, AGR2, DYNC1I2, CDK13, CYP51A1, ASPNAT, CALM1, PSMD7, FBH1, USP48, TIAL1, NNT, ALKBH7, DNAJC10, SUOX, SON, KMT2B, KIAA1217, GEMIN4, SF3B5, ANO6, NUDCD3, PI4KA, ABRA, MTCL2, PSMD8, XRCC5, SPINT1, STXBP6, JKAMP, NMRAL1, PSMD13, PRRC1, HSD17B10, TEX10, ISOC1, NDUFB6, CD24, UBAP2L, NLRP11, STAT2, CLIC5, TRAPPC5, PYGL, KDM5B, NPTN, SLC17A5, RFC5, COL4A5, POLD2, CEP170B, MYL12A, MTHFD2, SELENON, OSMR, DDX3X, PPM1G, GMPR2, SLC7A6, WDR18, TGS1, SH3GLB1, HSDL1, IFI30, TCF25, STAT1, SBF2, MTHFD1, FLII, AP3M1, ELMO2, PLXNB2, ATP6V0D1, HLA-C, SRBD1, NDRG2, SHQ1, FOXE1, APOBEC3B, ZCCHC24, FERMT2, P3H4, LEMD2, GTF3C3, SMARCA1, FPR2, CCNI, ANP32B, MRPL19, PARD3B, FEN1, TGIF2-RAB5IF, ARL2, RNF145, DNM2, RIMKLB, RCN3, CPSF7, EIF4G1, UGGT1, NUP160, KANK2, CFAP69, SNAPC1, AHCY, MED8, NUDT12, RPL15, FUCA2, GMPS, SEC16A, TMEM65, ANP32A, ERMP1, GPRC5A, EIF2D, BAIAP3, ABCF2, PLS3, KDELR2, CA3, CUEDC2, NF1, ORC5, NOP56, KYAT3, SNAP29, COPS8, MAGI1, ATP6V0C, EWSR1, CLSTN1, BUB3, HSPA5, MADD, GPN3, SLC25A23, SUMF2, HERC6, FAXDC2, INSIG1, CSE1L, DAD1, VPS13B, TBPL1, PAFAH1B2, AMD1, NOTCH1, EEF1G, PAICS, TDRD7, AFDN, PARN, BCAR1, DENND6A, VTCN1, RPL18, IL17RA, MED15, GRAMD2A, SYNGR2, PPP1CB, PA2G4, MYO1G, PPP1CA, THOP1, LPO, SCAF8, ZBTB7B, DPP9, PCBD1, FNIP1, GOLGA4, RBL2, RWDD1, AP1M1, GTF3C5, MPP7, TFCP2, GSTT1, CSNK1D, ITPR1, IVNS1ABP, ARPC4, ZFC3H1, HACL2, GXYLT1, USP7, HLA-E, EPS15L1, VIM, ITPKC, DDX1, AFG3L2, GPX4, E2F7, SEC24A, PNP, ST3GAL1, GABPA, RAB2B, ENC1, SHKBP1, SUMO3, RNF13, SPCS1, LRP6, PRAME, DPY19L4, DDRGK1, ATP5F1B, KPNA4, BTRC, N4BP1, SRRD, BUB1B, MAP3K6, MARCHF5, PDCD5, CAD, UBA1, LACTB, EPS8L1, NT5DC1, UBE2J1, MEX3D, RAPGEF5, KARS1, GNB1L, DRC11, HSP90B1, DDX17, GMDS, SUPT16H, DNAJB6, OGT, AGL, ACTR2, SPC25, BST2, TMEM161A, TMEM147, DHX57, ANAPC2, FAF2, MPC1, TMEM69, INPP5F, GSTK1, VPS35, NTPCR, ZNF263, RAB32, HSD3B1, ZFYVE16, DDR1, ACTN1, UTRN, HSPA12A, MOV10, WDR35, RABGAP1L, DDX6, L1CAM, TRIM39-RPP21, SPRTN, PLAUR, ITGB6, TMEM41B, SNRPD3, FBXL3, POLE3, EHMT2, TAF2, PFDN4, CTSL, TMEM175, AQR, SEC24B, PARP3, TTLL4, EXOC4, HNRNPH2, HINT1, PXMP4, SIN3A, CAND1, ZHX3, ARF1, GIPC1, CNOT4, ATP6V1B1, RALGAPA2, ZWILCH, ACTR10, RPIA, SSR2, TMED10, CHD2, NSMCE4A, LRRC58, ASH2L, LRP2, CLTC, PET100, KLHL5, RHOBTB1, ISOC2, PDCD6IP, MCRS1, MET, EXT2, STT3A, MRPS28, RNF103, SNU13, OPN3, EEF2, POFUT1, RUSF1, RGPD6, ACSS2, PACS1, ARHGAP1, MBTPS1, PRRC2C, RPL19, PTGS1, REV3L, SEL1L3, PREPL, PPIB, NUP133, ARMC9, NELFCD, LBR, PLEC, PSMC4, PCNX3, LAMA5, INPP5B, DDAH1, LIG3, CLINT1, SPPL2B, NOMO3, PEA15, SNRPD2, VCPIP1, NUDT21, CFAP410, ACTG1, FAM120A, ZYG11A, FBLN2, PDIA6, POLA1, GOT1, TMEM39B, RPL3L, DDX49, RNMT, EEF2K, PLAA, PPP1CC, MEST, TMEM164, APC, ABCF3, DDX41, CLEC16A, NFKB2, LGMN, HACD4, RHPN2, ILF2, EIF4H, NPM1, TCP11L2, TTI1, ALG6, TMEM128, TALDO1, MUC20, TMEM50A, CD59, GALNT2, DOCK1, MCMBP, ALB, AKAP13, SMYD3, ACAP2, HDAC1, UBE2R2, DHX16, LAMP2, HSPA6, EIF2A, CDK4, UPF1, SNRNP40, RHBDD2, OGDH, METTL25B, PUM2, EIF3M, F8A1, XRN1, STAT3, MARCHF7, IMP3, ALG3, WDR43, TMEM106B, CALR, C5orf34, RYR3, TMEM70, MIMS2, COL6A1, TUBB6, PPP6R1, KRT1, DAZAP2, NUFIP2, HSP90AB1, CTDSPL2, ASXL2, FCHSD2, PSMG3, H2AX, KCNH3, MTX1, BZW1, AP2A1, FAM171B, METTL3, KPNA1, TXN, TRO, SNX4, MSH6, FTL, ATXN2L, HMGCS1, RAP1GDS1, AATF, ATAD2B, CCDC24, ARHGEF5, PKP2, AHNAK, DYNC1H1, SMIM10, PIEZO1, MARK1, KLHL31, PRKCZ, ZBED5, OSBPL2, CIAO2B, RLIM, SESN2, ASAP1, PICALM, COPS5, EIF3I, ANKRD17, PCNA, APP, AHCTF1, SLC71A2, LARP6, AURKA, RFC1, DNAAF11, POLR1A, MYO1B, SLC16A1, MARCHF6, MCM5, HDAC2, AAMP, PPP2R2B, GRB7, IGF2, DMAC1, MOCOS, MED16, ZNF24, EMC7, TRMT11, SERAC1, TIA1, NOL9, MICOS10, MORF4L1, GLUD1, OGG1, VMA12, MBOAT7, ARMCX1, TARS2, ARL14EP, DOCK7, MX1, STXBP3, CDIN1, PPP2R5C, HIKESHI, ERO1A, SLC10A3, GDPD4, MPDZ, LCA5, TASOR, HNRNPM, COL26A1, PRCP, PSMD14, MTR, FBXO42, ABHD16A, ADAM17, NUP37, LITAF, BRAT1, DLG3, CCNB1, ALS2, PIAS3, KNG1, CDK1, VPS26A, GNS, NFAT5, DNMT1, SLC30A7, HACD2, RIF1, FKBP9, CIZ1, DNAJB5, ZNF292, MTMR6, SF3B2, CLIC6, SRP68, ZNF143, UAP1L1, HEATR1, IGF2BP3, IREB2, RPL35, RRAGB, CIB2, CDKN2A, ISG20, IST1, YWHAG, CSTF1, TMPPE, SLC25A46, EIF2AK1, KLHL24, PDRG1, ARMC8, EXOC6B, KRT2, NAPB, PDXK, STK17A, CCT6A, CLCC1, ITPR3, UTP25, JUP, DPP7, CPLANE1, GNAZ, ILRUN, UGGT2, MYH9, POGLUT3, SERPINB2, VAC14, ATP6V1G1, SLC38A9, MPRIP, USP1, DHDDS, KLHL8, PSMD1, PRPF6, TRAPPC9, ARF5, DROSHA, ASL, FIGNL1, BAIAP2, CTSH, RRBP1, SRP54, NFE2L2, DPEP3, KPNA6, TUBB3, RDX, CARD11, KIF1C, RAB29, PAQR7, TSTD2, USP34, CCT4, PIK3C3, AP5Z1, FASTKD4, ENPP5, ESRP1, PTK7, PRDX1, PYGB, COG7, TTC31, DCTD, KDELR3, ABHD12, ZNF665, FAN1, UBE3C, UBR2, CLNS1A, PDCD6, TMEM127, PLTP, EHD4, AHSA1, HSPB8, APOL1, XPO4, OR2A12, PPP4R3A, RPS6KA5, LARP4B, PDK2, ARHGAP12, H4C14, GTF2I, POLR2C, ELP4, UCKL1, MIS12, CKAP4, PCMT1, DNAAF5, WDR1, RECQL, CLPTM1, SNRPG, NPC2, SMPDL3B, HLTF, APH1B, PRNP, TPRKB, DHX8, DCAF1, ARHGEF1, UHRF1, SOX12, FRMD5, TP53, TAGLN2, GTPBP4, COG6, PLXNA3, LRRC41, SLC47A2, PEX6, PPCS, SSBP3, GLE1, CKAP5, PTGS2, TRAM1, POLR3A, ZNF106, CABLES1, COX4I1, PVR, UBR4, CELSR3, BMP7, PSME1, ZC3HAV1, EIF2AK3, TRIM24, ARID1B, POLE, KLHL12, EZR, MOGS, USP14, COPS2, TFG, CLPTM1L, MPPE1, TMEM183A, TPM1, CPNE5, CPSF3, SMU1, FBXO33, TUBGCP2, POLR2J3, SLC35E1, PRPF19, MFAP1, KLHDC3, SSRP1, SLC35A2, FASTKD3, ECHDC1, BNC2, RRAGD, ECT2, TEP1, HK2, PPP1R15B, MLEC, SRP14, GAPVD1, SNRPN, ZYG11B, COG5, TNS3, C2CD2, RTCB, AGT, SPTBN1, LMBR1, EDEM2, EGFLAM, RTL5, KRT10, MYOM3, NUDCD1, MYL6, KRT13, CHRNB1, MAP4, ZMYM2, ITGAV, DCTN3, KRT8, SURF4, RSL1D1, TMEM209, SMG7, ZNFX1, TAS1R1, DPY30, NUP210, UBA7, RB1, FEM1B, PGM2, KRIT1, CASP7, UTP18, STARD7, G2E3, MXRA5, VRK1, ALG10, AFF1, IFT54, PIGH, SETX, GTF3C2, ADAM10, FDFT1, SERPINH1, COMMD3-BMI1, DNAJC13, PIAS1, ADAMTS3, EMC1, CCT8, CPZ, PARG, FHIP2A, GALK2, SH3BP1, TBC1D15, ARMCX4, YME1L1, TJP1, SLC35B1, ANKFY1, MROH6, TSC22D3, ENO1, PHB1, EPB41L1, TMED2, JMJD1C, NONO, EXOC6, ATP5MC2, LCMT2, ATG3, NARS1, PPP4C, DAB2IP, GAPDH, BICD1, SCD, BST1, MLLT1, ATPAF1, SLC25A11, SKIC3, SEL1L, MRFAP1, IPO7, FIGNL2, UBE2H, UBXN7, RPA2, GPS1, NUDT19, ZNG1B, DSP, TNRC18, EPS8L2, GTF3C4, RPL9, TPI1, PRPS2, AK2, LRIF1, UBE2J2, TTLL5, RNF216, MAGT1, SLC25A32, AIMP2, RFX2, DNAJB1, PDIA3, MAP2K4, SSR1, VPS26C, FAM3C, GTF2H5, CDC25B, PIGK, PHF3, XPO1, SC5D, PPP2R2A, GDE1, GJA1, CEBPZ, KLHDC4, MCCC2, FZD2, MAD2L2, MTA3, FRK, RCOR1, PSME4, KDM2A, BCAS2, NOL10, AP2B1, RPL10A, JCAD, COPZ1, AGRN, FLT1, ODC1, KLHDC10, DYNC1I1, BCL2L13, AGO1, TRAPPC1, MED23, NPC1, RNF14, TSEN34, PRRG2, TMED9, LRP5, ZBTB22, SEC14L1, ANXA4, PRMT5, RETSAT, DRG1, SLC1A1, ATR, KIF5B, NCR3LG1, SRGAP2, IPO9, GET3, DGUOK, TRIM11, TMEM141, RTL8B, TRPC4AP, KRT6B, PRPF40A, IL6ST, CCND3, EXOSC2, AHCYL1, SLC13A4, TXLNA, CDK5RAP1, EIF4G2, NIP7, YARS1, MAN2B1, UBR1, SMC4, RPL7L1, IFT122, GPR108, FRYL, SLC39A7, GTF3C1, ASAP3, GAK, GCN1, PRPF8, DNHD1, ERGIC3, CPD, COL18A1, RPN2, CD55, BBS4, ATL2, UNC45A, NR2F1, LRP10, MRPS17, DDX5, RPL24, TMPRSS3, NUP205, SAMD15, ARHGAP17, THAP2, AVL9, ABCA1, MAGED2, ADCK2, FLNB, RPL35A, SLC1A6, DDX60L, PPAN-P2RY11, NDUFA9, HDAC7, DCTPP1, RPS2, RGS14, DNAJC16, CAPN1, CBLC, SLC30A6, LDHA, PRKAR2A, TRIM41, RIPK4, WDR3, HNRNPA0, BCL6, MATR3, DKC1, KLHL9, RIOK2, ATP6V1D, UEVLD, CDK7, N4BP2, WDR19, BUB1, PARP14, KICS2, MCC, SSBP1, SPAG7, CPTP, CARD19, RNASET2, RPS26, WDFY3, ZMYM3, CTSD, DHX15, STRADA, MED18, CDC14B, SIAE, PIGT, USP45, CLMN, SMARCAD1, USP8, TATDN1, SLC16A3, PSMB7, LARP4, MACROH2A1, DHX37, RAD9A, RPS13, MUC3A, UBA2, KDELR1, DENND5B, PXDN, WASHC5, CYBRD1, SHPRH, EFR3B, CASP4, PTPN9, CDV3, SKIC2, CLIC4, MFGE8, SRXN1, KCTD3, ATIC, HTT, RNF167, FDPS, UBA6, SPATC1L, NAPA, GAMT, IFI27, UBXN6, GNAS, MRPS33, EPAS1, TM4SF1, GABRA3, LRIG3, MTDH, CSTF3, ESYT2, FOXJ3, ARF6, SNX7, EEF1E1, STK11IP, POP5, ATP7B, TMEM242, ADAMTS7, VPS54, ZNF593, NCBP1, DDX19B, COL6A2, TBL3, DOCK6, ASCC3, TOP2B, OSTF1, TACC3, EDEM3, CA2, SZT2, IFIT3, TOMM7, GNL3L, PIP5K1C, PBK, CASP8AP2, TMBIM1, KRT75, MAU2, PATJ, EPB41L2, ACTA1, MMGT1, SYMPK, CEPT1, SLC35A5, SRPRB, SLC25A42, NCOA2, SLMAP, ABHD14A-ACY1, RBBP7, FAM3B, SLX1A, HSPA8, CPQ, C1orf87, RAN, SLC52A1, IQGAP1, PRRG4, TMEM18, LRRC42, MFN1, CUL7, LPP, SNRNP200, RAPGEF6, POTEF, COX7C, OR1K1, TFIP11, BNIP3, KDM5D, TRAP1, VPS16, VPS33A, DCAF15, ANO9, GBF1, MOSMO, AASDHPPT, TXNDC15, DUSP19, GSTP1, KAT7, SEC61A1, MAP2K2, ABHD2, LPCAT4, HELQ, KIF22, GCC2, MTCH2, PRKDC, HNRNPA1, AKTIP, INIP, COMT, TTC17, STON2, ANKRD52, TOB1, TNFSF10, NCCRP1, PIP4K2C, PLA2G12A, ZNF317, ILF3, PLD2, MTM1, ASH1L, CDCA7L, LMO7, CATSPER4, PANX1, CLU, MED12, KRT19, SEC23B, CRAMP1, ANKH, PEX3, MGA
Column: NIHMS1541512-supplement-Sup_Data2.xlsx-OV-hg19_kgXref_geneSymbol
Caption: glioblastoma (GBM; n=3)26 and clear cell renal cell carcinoma (ccRCC; n=1) specimens (Fig. 4a; **Supplementary Data 2**)

Genes (1575): PSME3, ADAM10, RTN4, DNTTIP1, SLC35F5, FEM1C, TBL1X, PSMD13, MAP3K1, PPP1R21, SERPING1, SDAD1, RPL10, DNAJC3, MAT2A, G3BP2, RPL9, ZBTB11, PIK3C3, SEC22B, APOBEC3C, AP2S1, CCNA2, HLA-B, TLR3, PRKAB2, TTC13, ARMC8, DOCK7, ZNF346, EEF1AKMT2, HSP90B1, PSMC4, CIB1, LRRN4, ATXN2L, ACTR2, POLR1C, RPS10-NUDT3, CSTF3, PLAAT4, BICC1, RTL6, KLHL11, DDX47, CD274, KLHL27, PITPNB, EEA1, SEC14L1, CREB3, KBTBD7, NUDC, MAPK6, CLIP1, SUCO, CGNL1, PIEZO1, ATP9B, PAICS, PABPC1, TNC, ITGB3, CRKL, RPN2, GUCY1B1, DIAPH3, SUPT5H, EZR, TNKS2, ARL2BP, HAT1, TRIP11, TNPO2, ATP10D, KRT1, PACS1, ILF3, SEPTIN6, DDX39A, SPCS1, NDUFA3, KLHL20, TJAP1, SLFN11, API5, SAMD9, VPS4A, CYBA, DCAF7, IFT122, COPS3, CEP89, SNX25, FSTL1, HNRNPK, LRRC8E, PRMT3, PISD, FGF2, PPP2R5C, RBBP7, RBM47, TENM4, HPCAL1, COPB2, SEC24A, DDX19B, PLA2G15, UTRN, LXN, EIF3I, STRAP, HNRNPU, SEC62, BCAS2, STN1, PRDX5, LNPEP, EIF3A, ENPEP, TOP2A, STXBP4, PRPF19, H1-2, ARHGAP17, FTSJ1, CCNE1, UBXN1, SF3B2, GGCX, XPO1, BRD7, CRY2, PDCD6, GON4L, KMT2D, NOL3, PITHD1, PUM1, PICK1, RPL3L, GIPC1, MRPL15, PSMD6, RPL13, RARS1, GALK1, NUTF2, ACLY, NRDC, FLNA, PRPF18, DHX58, CLUH, KRT2, IQGAP1, IFT70A, ODC1, PDZD2, PCYOX1, DDX21, CASP7, EXOC4, MCM2, HSPA4, ATP6V1A, EIF3CL, MOV10, LAMC2, FAM219B, FOXC1, NAA20, LCOR, TRAPPC1, IVNS1ABP, ARIH1, ZNF24, RMC1, UNC5C, TARDBP, RANBP2, KDM2A, AP2A1, DLG1, MAP3K6, LMNB1, GTF3C3, KIAA1217, PIAS3, CDK17, MCM4, BSG, FXR1, ARID2, BUB1, DEK, ULK4, PATJ, NPTX2, CDC37, OAS1, PARD3B, CHURC1, OPA1, TTC27, ZMYM4, PLK2, DUSP1, PEG10, APOL1, HELZ, C15orf40, FNTA, DLEU7, ACTA1, UGGT1, BRWD1, UBE2NL, BUB3, EPRS1, RPA2, FKBP9, POLR2D, TTC17, PDLIM5, SNX8, TSEN34, MYCN, MYLK, RRM1, PTER, RPS2, ATP6V0D1, BIRC6, SPATS2L, CDKL5, ASCC3, HSF1, SF3B5, PRKAG2, NAT10, MYO1B, SREBF2, BCAT1, SUPT16H, PRPF8, PPP4R3B, GALNT14, C6orf89, SLC16A3, GPX8, BNIP3, IDO1, NSUN2, CTSS, AVL9, LPCAT1, OCIAD1, ACTG1, THAP3, GNAZ, EIF2A, SH3BP4, WDR47, SAP30, DYNC1H1, TJP1, UBR4, ETS1, TP53, ASS1, URB1, RPL29, RAN, ANK2, NF1, TLN1, CCZ1, STAG2, PPM1B, ACTN3, SH3GLB1, SNX14, CNN3, TATDN1, NIPA2, CFB, TUBB6, RNASET2, CAV2, PLCB4, CTR9, GMPPA, PSMF1, AKR1A1, SMARCAD1, ANXA6, PATL1, PSMD1, RND3, NR2C2, PES1, SIPA1L1, ZNF207, INSIG1, COL6A2, SEC61A1, USP5, RWDD1, MAGEF1, VCP, RNLS, SRRD, SEH1L, HOXA13, DST, SEC23B, ACSL5, CAT, ZC3HAV1, HSP90AA1, TNFAIP2, GLTP, CDK5RAP3, SLC4A1AP, GSTK1, KARS1, MDN1, UGT1A9, AUP1, RNASEH2A, CCDC50, NTPCR, SERPINB6, FABP7, OPN3, CTNNA1, KLC1, SKIC8, TMEM109, BEX3, CCS, SYMPK, RRAGB, CUTA, STAT2, KMT5A, SEC61A2, WWC2, HECTD3, PPP1CA, SPP1, NSUN4, THOC5, CAVIN3, LTA4H, PLOD2, ATG3, KATNAL1, MYO1H, DNAJB6, PRMT5, ARRDC1, ECI2, FRMD6, GTF2H3, SUGT1, LAS1L, RPA3, RPS26, BTN3A3, AMOTL2, H6PD, PARP12, PGF, MYCBP2, DPY19L4, MAN2B2, SETD7, DYRK2, RNASEH2C, NPLOC4, SAE1, RPA1, RRN3, CCNE2, SEMA5B, CYFIP1, STARD7, TRADD, THBS1, SRP68, ZHX2, TRAM1, TXLNA, MTREX, GABARAPL1, DPP7, DDIT4, SUB1, PALLD, CNDP2, LONP2, ASPM, AIG1, ENC1, ZFP36L1, ALPK1, ERCC2, SF3A3, TERF1, SIPA1L3, EIF3K, KDELR3, COL6A1, TNKS, SPCS3, NAPA, ANXA4, UBE3A, SHOC2, HBB, BNIP3L, RNPEPL1, PSMD2, STAT1, VCAN, NDUFC2, TTN, ZNF217, PRC1, TMBIM6, ITGB4, H2AC20, PDIA6, ZC3H4, LMNA, RIOK1, PSMB2, POGLUT2, ELP3, GABPB1, MCMBP, TNPO1, H2AC14, TAPBP, NONO, FNDC3B, PLRG1, EHD2, RPS18, SLC38A5, WDR70, CCT8, PSMC5, KIF2C, TIMMDC1, WDR75, DBI, NDUFS5, ZFAND3, RBP3, SNRPD3, EDC4, VPS13C, NUCLEOLIN, NAA15, SCRN2, PPP1R3C, NRG1, NT5C3A, CNOT2, NUDT12, SETD6, EIF2AK2, RICTOR, NUDCD2, TMEM50A, MTCH1, ANKRD27, PSME2, PPFIBP1, KIF1B, PJA2, TXNL1, KRT80, AGT, DZIP3, H2AZ1, PARP3, GBP5, DPH5, CIAO3, BIVM-ERCC5, MACF1, UBR5, RCOR1, HERC2, FIBP, GSTP1, LITAF, TMBIM1, GMDS, ABHD4, ZCCHC8, CEP15, UBAP2L, VPS53, CANX, CHERP, HNRNPM, TPP2, ATG5, ZC3HC1, RFC2, DNAH7, CLASP1, GAMT, JUN, PTK7, TYMS, ABCC3, VCAM1, CSNK1E, H2AX, TENT4B, MET, IGF2BP2, ZDHHC8, ARFGAP1, NMB, HAVCR1, PYGB, SIRT6, RECQL, COL6A3, HDLBP, DHX9, DAPK3, DDX1, PIGU, USP10, TPRA1, UBE2Q1, EIF3H, RPS15A, ZNFX1, TUBB2A, TGFBI, CASP2, ARB2A, MSN, DNMT1, PDE11A, SIRPA, ICAM1, KAT7, MCM3, GPS1, COMMD8, RRBP1, AZIN1, BCAR3, AKR1B1, MYL12A, EHD1, PDZK1IP1, TRRAP, AARS1, TUBB3, SERPINE1, PHLDA1, SHMT2, ARRDC3, YWHAG, SLC67A1, TRPC4AP, HSD17B4, MIDEAS, SEPTIN10, CNN2, CDC50A, RUVBL2, RBM8A, CCDC59, ERAP1, ARL14EP, HOXA1, CDC16, SERPINB9, NFIL3, MEA1, DYRK4, CMTR1, ADM, PSMC2, NASP, USP7, ALDOB, TGFBR1, SLC16A4, EIF2AK1, INTS11, IL32, SKIC3, SGSM1, WDR24, INTS14, MACC1, NOP16, IFI35, RPL30, CLVS1, TOP1, PTPA, AHCYL1, SSR2, LDOC1, TRAPPC5, KRT10, KDELR2, FADS2, CCND3, CKS2, ISG15, C1QL1, SUMF2, DPP8, KPNA6, TOMM7, ZWILCH, COLGALT1, KLHL29, CLPTM1, SLC7A6OS, CHTOP, SSBP1, TBC1D23, EDC3, TGFB2, KDM5A, ZFAND5, WDR1, TSEN15, PLCH1, FSCN1, PIK3C2A, CCND1, SMYD3, VPS52, TULP4, GADD45B, PAIP1, EXOC6B, ERAP2, TNS1, ZNF486, GBP4, PTGR1, EP300, MIMS1, VEGFA, CPLANE1, WARS1, CYP1B1, RHEB, THOC2, AXL, BZW1, USP34, HECTD2, STOML2, PSMD7, TNPO3, KNTC1, P4HA2, USF1, XRN1, PPP2R5D, GTF2A2, CAVIN1, EFHD2, NLN, ATOX1, UBE2L6, NAV2, COL4A5, AGPS, MDM2, COPB1, PIGS, EXOC3, CCDC14, NDRG1, PMF1-BGLAP, OGA, FAT1, AK4, SMARCE1, RPL7, CLTC, MIA2, MGST3, ARHGAP1, PPP2R1A, TRIM55, CHORDC1, RAB8B, TPM1, VPS26C, CHEK1, ASAP2, DCLK2, QSOX1, RCOR3, TOR1AIP1, HMCES, MLPH, COX4I1, BRAP, GLOD4, RNH1, SF3B3, ZMIZ1, NFE2L1, BMS1, ASH1L, LANCL1, ORC4, NNMT, GLS, DPYD, REN, MAP4K5, LAP3, GGNBP2, LRRC42, EIF3E, PPHLN1, TUBA1C, ALDOA, NCEH1, MIER1, USP13, CPPED1, MTHFS, BUB1B, PPP2R1B, HLA-F, SMS, PRPS2, FKBP8, IFIT3, ANKRD17, ZNF358, SMG1, PARP14, GMPR2, SND1, SRP9, FXYD5, MARCHF5, TTLL7, GFPT1, VPS41, METTL26, CDK16, CAD, VPS13B, SNRNP200, EIF3L, TLK2, PRKDC, PLIN2, NFE2L2, ADCK1, ABR, FLG, AATF, HSPA8, DLG5, ALG5, PDCD10, ECPAS, TPR, ALDH9A1, MYH14, SMYD2, POTEI, ZC3H7A, PAM, ZNF326, ANXA7, SAT1, KYNU, SEPTIN9, SSR4, PTBP3, ANK3, IRS2, VCPIP1, DNAJC8, PNO1, EIF3M, ACTL6A, EEF1A2, GBP1, MLLT3, CYB5R3, EPHA2, BSDC1, AKAP8L, PCDH15, POLE, ELAC2, APLP2, ZFP36L2, FLII, RPS29, FKBP4, HBA2, FAM50A, PPIB, SAGE1, MAF, CBX4, MUC6, TAP1, CTNNB1, FADS1, ELOVL5, EIF1AX, ATG101, AMOTL1, C1D, RAPGEF6, EXT2, ARMCX3, KLHL24, CRNKL1, USP32, CHD8, PDE4C, G0S2, WDR3, APBB1IP, KDM1A, PCYT1A, PELO, HUWE1, SPTAN1, NBPF10, UGT1A8, CAB39, RAC1, SDCBP, PLAA, POTEF, GTF2B, APOB, GAR1, DIAPH1, WBP2, RPL27, OPTN, CARD10, SPTBN4, MOCOS, PDIA4, POLA1, PDAP1, DERA, SP3, INTS1, RNPS1, RNF145, AFF4, NUP98, ATAD2, PPP4C, ETNK1, TIMM50, MTERF1, RBM12B, MLF2, COG1, OSBPL10, ACO1, PLEKHG2, PIGT, PRRC1, PARP4, BAIAP2L1, BST2, WDR18, CD109, ZNF460, GTF3C1, SART3, MICAL2, RPL19, LIG4, APEX1, IFI16, WDR43, GADD45A, LLGL1, AKR1C1, QTRT1, PSMG2, SMC5, APPBP2, GOLM1, TUBB4B, PEA15, H1-4, SLC25A3, TRIM27, PSMC3, KIF18B, LSM14B, LRP1, SLC25A32, PRRC2C, MAP4, VLDLR, ARID5B, SSR1, VIRMA, UBA7, DNAJA1, FARP1, PDS5B, PPP1R2, UQCRB, LOXL2, UBQLN2, IFITM3, HK2, USP9X, CDC7, UBA6, HPS3, NFKB1, RIF1, TTI2, CKAP5, PLXNC1, HP1BP3, CFL1, RIT1, BAZ1B, KRT18, PAF1, REST, DOK4, AKAP12, P3H2, IFIT1, RBM14-RBM4, POLR2C, ABHD8, PRP4K, OSGIN2, ARFGAP3, HLA-A, CITED2, HECTD1, SLC7A11, CRIM1, TRIM44, SYNGR2, CCDC183, TBC1D22A, H3C13, S100A16, PSME1, MCRS1, ASAP1, TGS1, EMC1, H1-5, NCAPH2, CYB5B, LRPPRC, CEP295, MCM7, ATP1B1, SKAP2, PUM3, ERGIC1, DYNLT3, UPF2, HNRNPC, COG6, SUPT6H, MYBPC2, DDX17, TIMM13, ELF3, NDUFA12, CDCA7L, HLA-DMA, SURF4, RTKN, BHLHE40, YWHAQ, PICALM, AMOT, NME1-NME2, TGIF2, HSP90AB1, CAMTA2, CDK6, ZFYVE9, PXN, RPL17-C18orf32, ADAR, RPAP1, EPC2, SRPK2, LYN, RPUSD2, TNS3, FAM114A1, RPP30, CIZ1, RANBP3, ECD, SNX5, MAP4K4, VPS39, ACACA, RAB36, FAU, PDLIM7, LAMB3, SULT1A1, SMAD3, GRB2, UBXN6, PCBD1, CAPN1, PNPLA2, ADD3, ZNF148, SEC31A, MBNL1, SDC4, ECT2, NLRC5, HMOX2, MAPK8IP3, TMEM132B, LGALS1, VTA1, EXOC7, STAT3, VPS35, GRWD1, PALM2AKAP2, ATPAF1, ITPK1, ISG20, DSG2, RBM12, ZNF737, MERTK, DHX8, PHF20L1, TENM2, TIA1, MEF2B, AQR, FKBP5, HSPH1, INTS3, PHB1, FMNL2, FBXO38, DNM2, STAT6, KMO, ADAM9, ABCE1, BHLHE41, UBR7, CPSF6, USP15, DDX24, ANKRD52, SP140L, XPOT, RIC8A, VPS26A, GINS3, RPLP0, MMS19, PLEKHG6, IRF9, MTX1, EEF1G, MSH6, ATG2B, SLFN5, ARL4C, BBS4, MED10, CPSF1, PDPK1, RRAD, TMEM18, NOC4L, MYO1G, CEPT1, MYO1C, IGFBP3, NREP, PTPRF, MYO1E, GUSB, CNPY3, NISCH, RSAD2, SMC4, CAPZA1, GDF15, HLA-DPA1, TRABD, TMED2, PAQR4, PEX26, MRPS6, RPL11, ATF4, PARP10, FHL2, WDR36, AP1G2, OGT, ANGPT4, SFPQ, PIGK, TRUB1, THOP1, CASP4, TRIB3, ACOX3, EPS8L2, FKBP10, SAP30BP, RPS11, HEATR1, ARHGEF10L, RALA, DCAF1, C3, POLR1A, AFDN, FN1, BAIAP2, ITPKC, NOP53, ATRX, MORC3, TUSC3, CTSZ, ATF7IP, MAGT1, CPSF7, SAFB2, TMPRSS3, LTBR, ACTN1, GTF2I, HNRNPD, POLR2A, NUCB1, UTP20, KDM4A, GBP3, DHX40, ARFGAP2, ATP5PO, CTTN, SPG21, NIBAN1, TUT4, RNF213, PTBP1, APOL6, JKAMP, GULP1, AHCTF1, SYNPO, EIF1, PABPC4, WDR6, BAZ2A, SNTB2, EEF2, PBK, HHAT, KIF3B, TIAL1, NCOR2, TCERG1, F11R, ARHGAP18, TCAF1, MCL1, ZMAT3, CHLSN, VASP, PTMA, MED1, RPL23, SP110, NUMB, LMAN1, GBF1, MRPS30, UBA1, AGRN, KMT2C, GBP2, GNAI2, ALPK2, TMEM147, WDR48, AHNAK, UBE4A, HIF1A, TARS1, SARNP, FASN, HSPB1, BTF3, HSPBP1, DOCK1, DDOST, CMIP, RPRD1B, MORF4L1, RWDD2A, AKTIP, FBXO7, MYH11, ZFYVE16, TRIM4, DEPP1, GSDME, FBXL5, ESRP2, FANCI, CXorf38, H2AC19, MRPL43, SPTBN1, ASMTL, DROSHA, HEXA, P4HB, SMAD4, CCDC92, SEMA4F, SEPTIN8, EIF2D, NCKAP1, NUDT21, CLIC4, PPARD, FLOT2, SMARCA4, DHX36, CNOT12, C4B_2, ADAM17, MARCHF7, IFIT5, HLA-E, VPS4B, DNAH11, EML2, AKAP13, UFD1, PRDX1, MPC1, LARS1, RPTOR, STAP2, NUDCD1, CCN1, MYO5B, DCAF13, ANXA2, LACTB, BRK1, SELENON, HNRNPL, RBBP4, SPSB3, ARHGEF1, NVL, RPL3, AP3D1, CORO1C, COPS4, FBXL6, BLTP2, MSMO1, STOM, TTL, HCFC1R1, LGMN, H4C14, EIF4A3, PARP1, TGIF1, TIPARP, NAP1L1, AHR, SNX4, PIAS1, HNRNPF, LONP1, PFAS, TRIM39-RPP21, MYO5A, ENO1, SERPINE2, KLHDC10, IFT38, TMEM181, PNMA8B, NT5DC1, HOOK3, CENPB, STAMBPL1, TFPI, FAM120B, TYK2, MX1, ZMYND11, CNOT1, GAPDH, HLA-DRB1, LSM4, FRYL, PPP1R13L, PSMD8, HNRNPH1, IFIH1, MRPL48, COPG1, ACSL4, SPG11, MAGED2, AP3B1, INTS4, TENT2, RAB12, ITPR1, FRMD8, PPP2R2B, RBL2, SEL1L, PLXNB2, SMC3, MTMR6, SIL1, MFN1, ITPR2, HGD, UGT1A6, PARN, ZMYM2, H2BC15, DDB1, GDE1, NUP37, MGRN1, NPM1, SHTN1, LDHA, KANK1, RHOBTB1, SHKBP1, CLTCL1, XRCC5, NQO1, DPCD, KXD1, UBA52, DDX5, U2AF1, LAMB1, MVP, CAST, RADX, CELF2, FLNB, HLA-C, ARHGEF2, PDRG1, TCEA1, FADS3, FOXJ3, TNS2, HSPB8, MBLAC2, DYNLL1, PYGL, PARD6B, SAMHD1, GNB1L, AIMP2, COPA, YES1, SRRM2, POLDIP3, JAK1, CUEDC2, PTPN14, NUP107, PACSIN2, HYI, UNC45A, RAD50, DHX29, IQGAP3, NUP205, UBE2T, BRIX1, CIITA, EGLN3, PKN1, INS-IGF2, RTL8B, BAZ1A, RNF111, RIOK3, GET3, CLIC6, CTDSPL2, PLSCR4, JUP, NSA2, POLR2B, TMED3, YWHAE, LRBA, PCNA, LPIN2, NAPB, OCRL, POLR2H, HDAC2, RPL22, ARHGAP6, TAGLN2, TUBGCP2, F11, RAVER1, POGZ, CDC42EP4, B2M, BTRC, HSDL1, SF3B6, KDM5B, UTP11, ANLN, NDUFB7, IPO7, TKT, BTBD10, PNP, CAND1, XRCC6, BIRC2, ZNF195, P3H4, RPL10A, DYNC1I2, XPO6, FNDC3A, PDIA3, NCOA4, CAPRIN1, UBD, DRG1, UBTF, DDX39B, TXNIP, LGALS3BP, TBL3, SERPINH1, PPP4R3C, DEGS1, MYADM, EFHC1, MYL6, ERBIN, RHOB, KBTBD6, U2AF2, TSG101, TNIK, MYH9, NUMA1, SUFU, ANKHD1-EIF4EBP3, GNL3L, VKORC1, MRPS16, VIM, ATF6B, OSMR, CACYBP, SEC16A, PSMA2, PLOD1, TRIM25, SYVN1, SOAT1, ARPC3, DPYSL3, PTK2, ADAMTS1, DCTN4, NUP42, GABRG2, MID1IP1, BMPR2, SP100, GSN, ALDOC, PLEC, TMEM214, LAMA5, MICAL3, ALG12, KCTD3, ORC5, FAM120A, DNHD1, TNFSF10, DLC1, LIG1, SLC41A2, HPCA, IPMK, MRTO4, TOMM20, MGST1, NOP10, DGUOK, RACK1, NFE2L3, ERC1, HMOX1, COMT, NSL1, CSNK2A3, SPTLC3, DNAJA2, POMP, KCTD9, NOMO3, PARP8, ELOVL1, AP1M1, CUL4B
Column: NIHMS1541512-supplement-Sup_Data2.xlsx-RCC-hg19_kgXref_geneSymbol
Caption: glioblastoma (GBM; n=3)26 and clear cell renal cell carcinoma (ccRCC; n=1) specimens (Fig. 4a; **Supplementary Data 2**)

Genes (200): MX1, BPGM, IL7, HERC6, TNFAIP2, GBP4, NFKB1, LYSMD2, PSMB10, IDO1, CXCL10, SSPN, IL15RA, MVP, LY6E, TRIM14, DHX58, PSME2, IL4R, KLRK1, TNFSF10, SELP, CMTR1, AUTS2, VCAM1, PTPN6, USP18, IRF7, NUP93, OGFR, RSAD2, NFKBIA, PLSCR1, NLRC5, EPSTI1, IFI30, CASP8, CDKN1A, RBCK1, HIF1A, CASP4, TDRD7, FAS, BATF2, ADAR, EIF2AK2, SOCS1, XCL1, CASP1, PSMB2, IL6, IL2RB, STAT2, GZMA, PELI1, XAF1, PTPN1, RNF31, TNFAIP3, TRIM25, CXCL9, IRF9, CCL2, CASP3, UPP1, ISG15, STAT4, CMKLR1, CASP7, TRAFD1, TAP1, IFIT3, C1S, OAS3, ARL4A, NCOA3, BANK1, NAMPT, HLA-DQA1, IFNAR2, RIPK1, SRI, CXCL11, ISOC1, MT2A, IL15, IRF1, IFI35, ZNFX1, PSME1, P2RY14, HLA-DMA, MTHFD2, TXNIP, CFH, ST8SIA4, CIITA, FPR1, TAPBP, SAMHD1, IFI27, IRF8, IFIT1, RAPGEF6, IL10RA, IFITM3, VAMP5, IL18BP, PSMB8, OASL, HELZ2, RTP4, LAP3, PDE4B, CCL7, PARP12, MX2, SECTM1, PNP, OAS2, CD69, HLA-DRB1, GBP6, CD274, HLA-A, IFIH1, IFI44L, IRF2, STAT1, BTG1, LATS2, ICAM1, IFIT2, ST3GAL5, CD86, UBE2L6, DDX60, PTPN2, PLA2G4A, SERPING1, RNF213, BST2, CSF2RB, PARP14, LGALS3BP, JAK2, ITGB7, WARS1, CD38, ZBP1, NOD1, PNPT1, PML, PFKP, FGL2, IFI44, PSMA2, SP110, CFB, IRF4, RIPK2, APOL6, GCH1, PSMB9, PIM1, RIGI, B2M, EIF4E3, SAMD9L, VAMP8, TNFAIP6, CD40, SOD2, HLA-G, IFITM2, CD74, ARID5B, TRIM21, TMT1B, IRF5, TOR1B, SLAMF7, LCP2, NMI, C1R, FCGR1A, GPR18, SLC25A28, HLA-B, STAT3, PSMA3, CMPK2, SOCS3, CCL5, TRIM26, PTGS2, ISG20, MYD88, MARCHF1, SPPL2A
Column: NIHMS1541512-supplement-Sup_Tab4.xlsx-IFN_response-Gene
Caption: we observed an increase of 2.4–5.6% in peptides derived from IFNγ-response genes post stimulation (**Supplementary Table 4**)

Paper: PMC7008090
